Gene lists read by software from the paper's tables and supplementary files (Rummagene). Names were converted to human gene symbols, whatever the organism studied; row order is not kept.

Genes (11): ENO2, GFAP, MAP2, TUBB3, BMP2, FABP4, NEFH, TCEAL1, COL1A1, LPL, GAPDH
Column: jvms-76-015.nxml--Gene
Caption: at 98°C, annealing for 30 sec at 53–65°C and a 30-sec elongation at 72°C (**Table 1**)  Primers used in RT-PCR and real-time PCRp16Reversep21PPARγ2FABP4LPLBMP2Dlx5COL1A1NSETUBB3MAP2NEFHGFAPGAPDH

Paper: PMC3979952
